Source: Rummagene, which extracts columns of genes from supplementary tables. Genes are given as human symbols even where the study used another organism, and not in the table's order.

Genes (18): ACADSB, ADH1B, ACAA1, ACADS, GCDH, ACAT1, CPT1A, ECI2, ACSL5, CPT2, HADHB, CYP4A11, ADH1A, ACADVL, ACADM, ALDH9A1, ACAT2, ADH4
Column: 12885_2018_4626_MOESM2_ESM.xlsx-Sheet1-Table_2_Gene_symbols_and_names_for_members_of_the_19-gene_FAO_signature; 12885_2018_Article_4626.nxml--Gene_symbol
Caption: prognosis (Fig. 4c, ccRCC log-rank p = 3.7e-07; Fig. 4d, melanoma log-rank p = 0.04**2**)  Table S2. FAO signature expression and outcome in colorectal cancer datasets. (XLSX 10 kb)

Paper: PMC6085695
